Paper: PMC5510864
Gene lists read by software from the paper's tables and supplementary files (Rummagene). Names were converted to human gene symbols, whatever the organism studied; row order is not kept.

Column: pcbi.1005567.s003.xlsx-Sheet1-geneName
Caption: discordant paired-end reads, using shallow-sequenced whole-genome sequencing (WGS) data pooled by population (Fig 1; **S3 Text**)  Detected retroduplication insertion sites.The file contains the information of detected insertion sites.(XLSX)  Click here for additional data file
Genes (150): ZNF100, TAF1, CSNK2A1, NBPF12, IGF2BP3, NEK1, RNF5, SMAD4, ZCCHC9, SPTLC1, PLCB1, COX7C, MOSMO, C8orf34, RYR2, SMG1, CATSPERB, C14orf93, CACNA1C, FBXL5, HSPE1, NIP7, ATM, MFF, AP3S1, ARL15, TCP1, SNRPC, ADISSP, ST3GAL2, FEZ2, POLK, GRID2, XRCC6, RPL37A, SARAF, USP28, RXYLT1, ECSIT, DCC, DDT, DMD, DYNC2H1, PABPC1, ANAPC15, TDG, RALGAPA1, PSME4, ITSN2, ENPEP, CACNA1B, PANK3, NUFIP1, NIFK, AUTS2, LRP2, NOTCH2, RBPJ, NDUFAF4, SRRM1, POLR2C, ARF3, SMC6, MT1H, KRR1, LEPR, TTN, MTMR2, FAM153A, GNA11, FLOT1, SSBP3, USP8, HERC2, HSPD1, TYRO3, PDPK1, PFN1, HYDIN, DDX21, DNAI7, MATR3, LAPTM4B, RBMX, RAB3GAP1, GAPDH, DST, MIA2, RBM3, PRKRA, PRELID3B, NDUFV2, GOLGA6L4, UGT2B11, ANKLE2, AK2, ANKRD36, FXR1, ANAPC1, ITPR2, PFDN4, ANK1, ANAPC11, GNPTAB, ULK2, NACC1, UTRN, PPIA, MAGI3, CCZ1B, KNTC1, SET, EIF3M, FAM107B, ANKIB1, FBRSL1, WDR41, SSBP1, UPF3A, LRP1B, PAK2, PPP1R21, RPL22, NBPF9, COL24A1, TMEM126B, LAMTOR1, TPI1, SKA3, SYNE1, RPL10, FOXK2, RACK1, USH2A, HNRNPC, TMEM14B, DNAH14, SIKE1, CES1, STX12, MSN, PDE4DIP, ATP9B, CSMD3, GYG1, PRKCE, CBX3, CNTNAP2, PDCL3, DNAH7

Column: pcbi.1005567.s003.xlsx-Sheet1-geneID
Genes (148): LAPTM4B, USP8, DST, ANKIB1, ULK2, ECSIT, DYNC2H1, GAPDH, DCC, NDUFV2, DDX21, MIA2, C14orf93, TMEM126B, SMG1, COX7C, ANAPC11, ST3GAL2, ARF3, CBX3, NDUFAF4, STX12, NUFIP1, TPI1, FAM107B, PLCB1, ENPEP, ANKRD36, GYG1, UTRN, SSBP3, KNTC1, NIFK, SMC6, SARAF, PPIA, ANK1, LAMTOR1, SMAD4, ITSN2, HERC2, RAB3GAP1, ANAPC15, MFF, FLOT1, GNA11, ARL15, UGT2B11, USH2A, PDCL3, RBMX, PRELID3B, FBXL5, LRP2, HYDIN, IGF2BP3, ADISSP, PSME4, POLR2C, GNPTAB, ANKLE2, RPL22, NOTCH2, CACNA1B, ATM, MATR3, PABPC1, TYRO3, AK2, RBM3, TTN, RPL37A, ANAPC1, LRP1B, PFDN4, RNF5, CSNK2A1, MAGI3, AP3S1, HSPE1, HSPD1, AUTS2, SSBP1, TMEM14B, CSMD3, NIP7, CES1, RXYLT1, PRKCE, ATP9B, COL24A1, ZCCHC9, SKA3, PANK3, LEPR, SPTLC1, FBRSL1, RACK1, DDT, FEZ2, USP28, DNAH7, FOXK2, MT1H, PPP1R21, DNAI7, FAM153A, RYR2, PDPK1, UPF3A, PRKRA, NEK1, FXR1, TAF1, MSN, ITPR2, CCZ1B, SRRM1, NACC1, RPL10, EIF3M, SNRPC, XRCC6, CACNA1C, PAK2, POLK, DMD, ZNF100, GRID2, PFN1, MTMR2, RBPJ, CATSPERB, WDR41, SIKE1, C8orf34, KRR1, SYNE1, MOSMO, RALGAPA1, TDG, CNTNAP2, SET, TCP1, GOLGA6L4, PDE4DIP, DNAH14, HNRNPC

Column: pcbi.1005567.s007.xlsx-TestSingleGenesVsBackground_CEU-ParentGeneID
Caption: genes (p-value < 1.4 × 10−5 for each population, calculated from omnibus tests, see **S7 Text**)  Expression level of retroduplication parent genes compared to all genes.The file contains gene expression level comparison results for five populations (CEU, FIN, GBR, TSI, YRI). Each sheet contains the result of one population. Each row (except the last) contains the following information: Parent Gene ID, the observed statistic (medium of the expression level of the parent gene), quantile of the observed statistic compared to null distribution, the empirical p-value, and the p-value adjusted by Benjamini-Hochberg procedure. The last row contains the combined p-value from the omnibus test.(XLSX)  Click here for additional data file
Genes (42): ITSN2, METTL9, TYRO3, RNF145, PRKRA, FAM8A1, EMID1, NOMO3, AP3S1, HNRNPC, MFF, PDCL3, HUWE1, PAK2, LAPTM4B, NPIPB4, PPP1CC, CSNK2A1, MTMR2, AK2, FBRSL1, ATP6V1G1, CACNA1B, CBX3, SARAF, ULK2, MYCBP2, PDLIM1, MYH15, TTLL5, PMS2, SKA3, MATR3, SRRM1, IGF2BP3, TDG, ATAD2, RBPJ, PABPC1, FAM153A, POLRMT, SMAD4

Column: pcbi.1005567.s007.xlsx-TestSingleGenesVsBackground_FIN-ParentGeneID; pcbi.1005567.s006.xlsx-TestSingleGenes_FIN-ParentGeneID
Genes (38): AK2, PAK2, AP3S1, SET, RBPJ, UBR4, USP47, RPL22, CEP170, FAT1, SARAF, RNF145, TRRAP, HNRNPC, SMAD4, ZNF100, POLRMT, FSTL4, USP34, MTMR2, MATR3, ATG10, CBX3, NKTR, SKA3, FAM8A1, PDCL3, IGF2BP3, MFF, TDG, HSPD1, CACNA1B, KDM6A, TYRO3, PRKRA, THAP12, PABPC1, LAPTM4B

Column: pcbi.1005567.s007.xlsx-TestSingleGenesVsBackground_GBR-ParentGeneID; pcbi.1005567.s006.xlsx-TestSingleGenes_GBR-ParentGeneID
Genes (39): LAPTM4B, MTMR2, ZNF100, SH3RF1, ERBB3, RNF145, HNRNPC, HERC1, RBMX, ACTB, CACNA1B, CSNK2A1, PRKRA, IGF2BP3, AK2, MFF, PPP1CC, AP3S1, CBX3, TDG, RANBP2, PUS10, PAK2, TTN, SKA3, POLRMT, FAM8A1, PHF10, SRRM1, PDCL3, SARAF, SAP18, PABPC1, MED23, RPL36, NOMO3, MATR3, TYRO3, RBPJ

Column: pcbi.1005567.s007.xlsx-TestSingleGenesVsBackground_TSI-ParentGeneID
Genes (57): RAD51AP1, ZNF100, RPS26, CHD9, ADISSP, USH2A, SCAF11, HNRNPC, HERC2, NPIPB4, USP8, IMPG1, PDCL3, BRD10, OTOGL, SARAF, PDLIM1, RBPJ, RPL36, IGF2BP3, FAM91A1, PGAM1, HSPE1, TYRO3, SKA3, MTMR2, PABPC1, SHOC1, RAB3GAP1, RNF145, LEPR, RBM17, THAP12, MATR3, ACTB, COP1, GNA11, POLRMT, AP3S1, AK2, IMPACT, FAM8A1, TDG, SDHC, LAPTM4B, MOSMO, CACNA1B, CBX3, RPL22, RPLP2, MFF, PRKRA, RPSA, ST3GAL2, NUP205, FBRSL1, ANAPC1

Column: pcbi.1005567.s007.xlsx-TestSingleGenesVsBackground_YRI-ParentGeneID
Genes (52): SNRPC, EIF3E, FEZ2, SPTLC1, NOMO3, GNA11, NPIPB4, ITPR2, PAK2, POLR2C, FBXL5, SSBP1, GNPTAB, PABPC1, USP28, TMEM126B, CACNA1B, SLC25A14, TDG, ATP9B, FAM8A1, SEPHS1, IPO7, PRKRA, CHEK2, RNF145, USP8, SKA3, BRK1, PRELID3B, POLRMT, ATP5MK, KMT2D, UVRAG, RBPJ, RPL31, HNRNPC, TYRO3, MOSMO, PPP1R21, TSACC, MSN, EIF3M, CSNK2A1, RXYLT1, MFF, IGF2BP3, AP3S1, CBX3, AK2, PBX2, PIWIL4

Column: pcbi.1005567.s006.xlsx-TestSingleGenes_CEU-ParentGeneID
Caption: parent gene’s expression level. We did not observe any significant association from this analysis (**S6 Text**)  Retroduplication eQTL results.The file contains retroduplication eQTL results for five populations (CEU, FIN, GBR, TSI, YRI). Each sheet contains the result of one population. Each row (except the last) contains the following information: Parent Gene ID, the statistic from two-sided Wilcoxon rank sum test, the original p-value from the test, and the p-value adjusted by Benjamini-Hochberg procedure. The last row contains the combined p-value from the omnibus test.(XLSX)  Click here for additional data file
Genes (40): RNF145, AK2, RBPJ, POLRMT, FAM8A1, SMAD4, PMS2, METTL9, NPIPB4, PABPC1, HNRNPC, FBRSL1, ITSN2, MYH15, MFF, LAPTM4B, SRRM1, TTLL5, SKA3, TYRO3, FAM153A, SARAF, MATR3, EMID1, IGF2BP3, CBX3, PDCL3, NOMO3, ULK2, TDG, AP3S1, HUWE1, CACNA1B, ATAD2, PPP1CC, PRKRA, CSNK2A1, MTMR2, PAK2, PDLIM1

Column: pcbi.1005567.s006.xlsx-TestSingleGenes_TSI-ParentGeneID
Genes (50): IMPG1, CHD9, ADISSP, MATR3, HNRNPC, TDG, RPSA, RBPJ, CBX3, PRKRA, RAB3GAP1, BRD10, AK2, PGAM1, OTOGL, PABPC1, SHOC1, LAPTM4B, NUP205, NPIPB4, POLRMT, COP1, TYRO3, RPL36, MFF, CACNA1B, FAM8A1, LEPR, RBM17, GNA11, ST3GAL2, ANAPC1, IGF2BP3, USH2A, ACTB, PDCL3, ZNF100, RPL22, IMPACT, SARAF, RPS26, HSPE1, SCAF11, SKA3, RNF145, THAP12, PDLIM1, FBRSL1, MTMR2, AP3S1

Column: pcbi.1005567.s006.xlsx-TestSingleGenes_TRI-ParentGeneID
Genes (44): SKA3, HNRNPC, POLRMT, RNF145, GNPTAB, CBX3, TDG, AK2, SEPHS1, PBX2, ATP5MK, PPP1R21, FEZ2, PABPC1, SNRPC, PRKRA, PAK2, EIF3M, MFF, RXYLT1, AP3S1, ITPR2, RPL31, CACNA1B, FAM8A1, GNA11, TYRO3, FBXL5, TMEM126B, RBPJ, USP8, MSN, MOSMO, SSBP1, SLC25A14, UVRAG, CSNK2A1, EIF3E, TSACC, IGF2BP3, NOMO3, PRELID3B, ATP9B, SPTLC1

Column: pcbi.1005567.s005.xlsx-1-Retroduplication_count-Unnamed_0; pcbi.1005567.s005.xlsx-2-Retroduplication_frequency-Unnamed_0
Caption: 30 cases in African populations and only one case in MXL (Ad Mixed American; **S5 Text**)  Retroduplication counts and frequencies in five superpopulations.The file contains the retroduplication counts (in terms of the number of individuals having the retroduplication in a superpopulation), and the retroduplication frequencies, for all the 503 unique parent genes detected in the whole callset.(XLSX)  Click here for additional data file
Genes (491): ATP8B2, RPL37A, RBPJ, ARL15, PTAR1, AP2M1, USP28, RACK1, TXN, SMAD2, TTN, C8orf34, LUC7L, SLC25A14, HYDIN, RPLP0, HEPH, DDT, UBR5, CYCS, CHD9, CACNA1D, LRP1B, ITSN1, LRP2, CNTNAP2, PIM3, PPP1R21, RPL36, TBC1D32, GARNL3, NIPA2, IMPG1, RRAS2, MAPRE1, SMG1, POLRMT, PFN1, GGA1, BTF3, USP12, TPT1, RPL3, MDN1, AMPD1, COL24A1, UBR4, FIP1L1, RSPH1, GEMIN5, OTOGL, HORMAD1, CEP350, MAPK1, SYNE1, NUP133, BCLAF1, NT5C3A, CAPZA1, MYO6, PHF10, RGPD5, PKHD1L1, HSPA9, ANKRD13C, SMAD4, TOP2B, NTAQ1, ATP5MK, EI24, TMEM14B, UVRAG, AP3S1, NLRC5, SI, KLHDC3, TRIO, COP1, SPATA6, UTRN, COX7C, TIA1, EIF4G1, ATG10, EIF1, DYNC1I2, USP8, TALDO1, ARF3, FAM153A, NRAP, H2AZ1, EIF1AX, MYO9A, NAA25, NBAS, NME2, CIT, ZNF100, ULK2, DPPA4, PMS2, CCNI, PPP2R5C, SAP18, GPS2, SIKE1, HNRNPA3, ZMYM2, NAXD, MRPS18C, KIF1B, NPIPB4, ENPEP, MBNL1, ACAP1, CEP89, CATSPERB, DNAH14, FEZ2, PARG, MSN, PPP4R2, MYH4, IMPACT, PI4KA, ATAD2, PLCB1, PABPC1, MT1H, ACTB, SFT2D2, HERC2, UTP23, ECSIT, EIF3E, HTT, TMED7-TICAM2, DPYD, EIF3M, FXR1, GNA11, MRPS10, KDM6A, RPS29, COL5A2, RPS26, STK39, KIAA0825, THAP12, VPS13A, SRRM1, ZBTB17, SSU72, PRKCE, AHCTF1, CEP170, IPO7, USP25, POGLUT1, PBX2, ATP6V1G1, TRDN, PRKAG1, FLOT1, ZCCHC9, C14orf93, SECISBP2, STX12, SLC37A4, NACC1, NOTCH2, CWC22, PAK2, TRRAP, SLCO6A1, ATP9B, TYRO3, CCDC141, ACSM2B, CNN2, MRPS7, NDUFAF4, RXYLT1, MTMR2, ST7, TICAM2, PUS10, PAM, AP1G1, HERC1, FLNB, FOXK2, USP47, PIWIL4, MSTO1, ANAPC15, DNAH5, PLEKHA2, CDC27, CP, LRSAM1, RPL37, PPP2R5A, TPM4, COL11A1, PDPK1, TSR1, PDE4DIP, HMCN1, ANKRD30B, DNAH2, LRRK2, ANK1, RAD51AP1, TDG, MT1G, FBXL5, NUP153, NAA50, VDAC1, TLK1, KRR1, RBM38, LEPR, RYR2, HSPD1, CEP135, MYH15, PRKRA, CRY1, TCP1, EML5, SSBP1, CSNK1A1, RNASEH2B, ADISSP, CDK11A, ATXN7L1, PRKDC, NF1, CHEK2, SEC61A1, ERO1A, CACNA1B, DOCK6, SEPHS1, UBE2V2, SPATA7, NIP7, PEX1, ARHGEF6, ACTN2, TTLL5, SNRPC, ORMDL1, TCAF1, GRID2, DNAH8, FAM107B, PIGN, SARAF, S100PBP, AK2, RNF145, NDUFV2, FAM91A1, FDX1, NUFIP1, GYG1, TNRC18, LSM14A, RPS13, POLR2C, RBMX, PTPRC, NOMO3, TNPO1, NKTR, MATR3, PTS, FPGT, USH2A, AUTS2, CACNB2, STAB2, MAX, MOSMO, CFLAR, TMEM123, RNF5, NDUFA3, ZFR, HSPE1, PSRC1, KIF17, MAP4K3, NPIPB5, RPSA, DYNC2H1, NABP2, CRY2, DLGAP5, TMEM126B, CCZ1B, DNAH7, RUFY1, TFCP2, PIK3C2G, PRELID3B, RCBTB1, NDUFS1, BRD10, PCBD2, LAMTOR1, RPS27L, SLIT2, ATM, ST3GAL2, LAMTOR3, SLC25A1, CSMD3, MICAL1, DAP3, NEK1, ZNF451, GAPDH, METTL9, ITSN2, BMPR1A, SET, PGAP1, UGT2B11, SRPK1, MFF, BIRC6, MYO1E, CACNA2D1, NIPBL, SAMD13, SDHC, LDHA, RPLP2, TMED7, HUWE1, MRPL9, PDZK1, HSF2, ITPR2, PSME4, MAGI3, CBX3, SPTA1, ACSM1, CSNK2A1, SH3RF1, GNPTAB, PCNX3, DST, RECK, SRP14, FAM8A1, SCAF11, NEDD4L, CEP44, ANKRD36, RPL12, TMEM64, TSACC, WDR41, CCDC144A, CFAP74, ANAPC11, TPI1, ARFGEF3, DDX21, ADAMTS9, RPL22, DCC, PPP1CC, NEB, HYCC2, RPS3, ARHGEF11, CLASP2, TCTN2, PGAM1, PDGFRB, ATMIN, BLTP1, CAD, RBM17, PANK3, CRIPTO, DOCK1, USP34, AMD1, PCGF6, PDCL3, PDLIM1, COX20, RABL2B, ANKLE2, ANAPC1, TSN, SKA3, YKT6, ITGAV, FAT1, EMID1, MIA2, HELQ, RALGAPA1, MMP8, HSPA14, G6PD, INO80C, RPL31, SHOC1, NPM1, PDIA3, ESRP1, AHCY, ERBB3, TIMCC, ISCA2, XRCC6, JTB, POLK, DRC1, DDHD2, PFDN4, FBRSL1, IGF2BP3, PIK3C2B, ABCA10, NEBL, DNAI7, CACNA2D2, VASH2, UPF3A, DNM2, TEP1, EDEM1, KNTC1, RBM3, BRK1, PHC1, WDHD1, MYRF, RAB3GAP1, ASAP3, RPL35A, POTEE, SPTLC1, TEAD2, ADGRG6, ENOX1, WDR35, RPS16, DMD, MYCBP2, KMT2D, RANBP2, NAMPT, CENPE, CES1, NIFK, SNIP1, PACSIN3, ITGB1, INTS10, BCAN, MED23, MAZ, RAB6A, ABCA5, RPL10, CACNA1C, FSTL4, DYNLL2, GCSH, FER, MKLN1, HNRNPC, LAPTM4B, MYO1B, SMC6, ANKIB1, UQCRB, NUP205

Column: pcbi.1005567.s002.xlsx-S2_File_df_locations_OnlyID_201-ParentGeneID
Caption: unique parent genes (Figs A, B in S1 Text; Table A in S1 Text; **S2 Text**)  Retroduplication callset derived from indicative exon-exon junctions.Retroduplication calls from each person are listed. Each row contains the following information: the junction location represented by the interval between a pair of exons being joined (Chrom: chromosome, Start: end site of the upstream exon, End: start site of the downstream exon), Parent Gene ID, the person’s ID in the 1000 Genomes Project, and the population abbreviation.(XLSX)  Click here for additional data file
Genes (517): PMS2, PCNX3, ANKIB1, ITSN1, RPL3, NAMPT, ANAPC15, HORMAD1, NAXD, C14orf93, TMED7, UGT2B11, LSM14A, CACNA1B, CEP350, DAP3, NIPA2, GEMIN5, PPP4R2, CBX3, FAT1, MAPRE1, COL24A1, CACNA2D2, EEF1A1, G6PD, LRP2, RSPH1, MAX, MYO1B, RPL37, RCBTB1, AP3S1, RACK1, FLOT1, KDM6A, SMG1, ATP8B2, CATSPERB, LUC7L, CACNA1C, JTB, EIF3E, SEPHS1, CNTNAP2, ZFR, ABCA5, CHD9, CDK11A, RXYLT1, ENPEP, PFDN4, CPAMD8, SLC25A1, PRKDC, PSME4, LRP1B, SFT2D2, DNAH8, THAP12, NKTR, UPF3A, NAA25, DDX21, ABCA10, PPP1R21, USH2A, ATP6V1G1, GRID2, RBM17, TCTN2, RPLP2, NUP153, BRD10, SMAD2, RYR2, ACTB, CACNA2D1, PIK3C2B, PLEKHA2, MYRF, PKHD1L1, DRC1, KLHDC3, NUFIP1, MYCBP2, RPS27L, RUFY1, ATMIN, ARHGEF6, SSU72, EIF1, MED23, PI4KA, MRPS18C, CIT, TFCP2, CRY1, PCGF6, NABP2, DOCK1, CENPE, SAP18, RALGAPA1, NAA50, GPS2, ACSM1, USP12, FLNB, CLASP2, AHCY, SIKE1, ISCA2, HYDIN, CRIPTO, GNPTAB, PTPRC, RBM3, NDUFV2, CSMD3, PPP1CC, IMPACT, AP1G1, RPL31, PABPC1, NT5C3A, DNAH2, DNM2, TMEM14B, RPL36, ZNF100, POGLUT1, EIF4G1, SYNE1, ANAPC1, SET, TOMM40, ZC3H11A, MBNL1, PUS10, HNRNPC, KMT2D, MAP4K3, PRKAG1, COL11A1, MMP8, RPSA, SNRPC, POTEE, UTRN, CEP135, MYO9A, PIWIL4, TRDN, FSTL4, TMEM123, IMPG1, FAM107B, RNASEH2B, UBR5, ULK2, AP2M1, MYO6, SRP14, ERBB3, NTAQ1, USP34, PPP2R5C, HSPA14, MAGI3, RPL12, HUWE1, IPO7, TEP1, MYO1E, ESRP1, RBMX, EDEM1, TLK1, NIFK, TMEM183A, EIF3M, DDT, GNA11, HSPE1, NPIPB4, HSF2, ATXN7L1, RAB3GAP1, NDUFA3, TXN, PSRC1, EIF4H, SLCO6A1, COL5A2, ITGAV, RPS16, AHCTF1, RGPD5, LEPR, SPATA7, NOTCH2, ANAPC11, PAK2, SRPK1, DNAI7, MDN1, WDR41, RPL6, HMCN1, BLTP1, PDCL3, RPL23A, ADISSP, ATP9B, ERO1A, RPLP0, DCC, IGF2BP3, GGA1, TBC1D32, PRKCE, PGAP1, LAPTM4B, ITPR2, PPP2R5A, ATG10, POLRMT, CCDC144A, ITGB1, XRCC6, PDZK1, TMEM126B, HYCC2, BCLAF1, MKLN1, PIGN, PAM, SLC37A4, EIF4B, DPPA4, PGAM1, COX7C, BTF3, NF1, ORMDL1, FDX1, SNIP1, MRPL9, ANKRD13C, RNF5, RNF145, PTAR1, ARHGEF11, ST7, TTN, PFN1, SAMD13, MSN, MAZ, TIMCC, SDHC, TSACC, CES1, RPS26, NME2, ZCCHC9, MOSMO, H2AZ1, WDR35, CCZ1B, FEZ2, CYCS, PLCB1, CRY2, SPTA1, NIPBL, TICAM2, ADGRG6, RPL35A, TALDO1, ANKLE2, MTMR2, CP, CNN2, NBAS, PRKRA, RABL2B, DDHD2, DNAH14, MPRIP, BRK1, SECISBP2, VASH2, FBRSL1, ACSM2B, TOP2B, AK2, FIP1L1, TDG, AMPD1, RANBP2, POLR2C, DST, CAPZA1, ZNF451, CCNI, C8orf34, STK39, RPS29, SARAF, ATAD2, LRSAM1, MSTO1, PDLIM1, NEB, INO80C, KNTC1, TPI1, SPTLC1, ACTN2, ATM, GCSH, ZBTB17, NRAP, TCAF1, DYNC1I2, CWC22, UBR4, FPGT, CDC27, HSPA9, COX20, CACNA1D, LRRK2, CEP89, METTL9, TNRC18, PRELID3B, SRRM1, EI24, RECK, EIF1AX, UVRAG, PDE4DIP, TYRO3, DNAJB6, FAM91A1, ARFGEF3, KIF1B, ADAMTS9, CSNK2A1, HSPD1, DNAH5, FER, TMED7-TICAM2, STX12, NUP205, PDPK1, NEBL, DPYD, HTT, TCP1, CCDC141, RAD51AP1, UBQLN4, KRR1, MICAL1, EMID1, ARL15, AMD1, LAMTOR3, TRIO, GK, SSBP1, GOLGA6L4, COP1, UTP23, MRPS10, CHEK2, MRPS7, STAB2, BIRC6, RAB6A, KIAA1143, PDIA3, RPS13, FBXL5, MYH15, NDUFS1, PTS, RRAS2, CSNK1A1, DYNLL2, LDHA, RPS3, ANKRD30B, VPS13A, DNAH7, BCAN, USP25, NIP7, SLC25A14, PEX1, SLIT2, NPIPB5, CEP170, PARG, ITSN2, PCBD2, TAF1, HERC1, VDAC1, TNPO1, MFF, EIF2S3, RBM38, GYG1, FXR1, PACSIN3, ARID3B, MAPK1, DOCK6, UBE2V2, ARF3, PBX2, PDGFRB, GARNL3, NOMO3, DLGAP5, PPIA, OTOGL, MATR3, FAM153A, CFLAR, ANKRD36, TOP1, CHCHD2, ACAP1, MYH4, KIF17, HEPH, MIA2, POLK, WDHD1, TTLL5, HNRNPA3, NEDD4L, ZMYM2, LAMTOR1, USP47, PANK3, CACNB2, TPM4, ANK1, CEP44, SSBP3, TMEM64, PHC1, PIK3C2G, FOXK2, MT1H, SCAF11, SMC6, EML5, BMPR1A, SH3RF1, ST3GAL2, NPM1, TEAD2, TPT1, TIA1, RPL37A, MT1G, ECSIT, TSR1, NUP133, DYNC2H1, TRRAP, ATP5MK, FKBP4, RBPJ, INTS10, YKT6, GAPDH, NACC1, RPL10, HNRNPA1, CAD, SEC61A1, PIM3, PHF10, UQCRB, HELQ, USP8, AUTS2, USP28, SI, TSN, KIAA0825, SKA3, NEK1, CFAP74, REXO1, RPL22, NLRC5, DMD, ST13, SPATA6, NDUFAF4, SMAD4, ENOX1, SHOC1, HERC2, ASAP3, S100PBP, FAM8A1
